Source: Rummagene, which extracts columns of genes from supplementary tables. Genes are given as human symbols even where the study used another organism, and not in the table's order.

Genes (1428): AAMDC, AASS, ABCA8, ABCC8, ABHD17C, ACACB, ACAD8, ACADL, ACADM, ACADSB, ACAP2, ACER3, ACOT7, ACSL1, ACTA2, ACTC1, ACTG2, ACYP1, ADAT1, ADCK1, ADGRG6, ADI1, AGFG2, AGMAT, AHI1, AHSA1, AIFM1, AIMP2, AIRIM, AK6, AKAP7, AKIRIN1, AKR1B10, AKR1C1, AKR1C2, AKR1C3, ALDH16A1, ALDH1A3, ALDH2, ALDH3A1, ALDH4A1, ALDH5A1, ALDH7A1, ALDH9A1, ALG10, ALG6, ALKBH8, ALPL, ALX1, ALYREF, AMACR, AMER1, ANAPC13, ANAPC15, ANKEF1, ANKRD49, ANKRD52, ANLN, ANPEP, ANXA11, ANXA6, ANXA7, AP1AR, AP1M2, AP4B1, APOBEC3B, APOL3, APOL6, ARAP3, ARFGAP2, ARFGEF1, ARHGAP11A, ARHGAP19, ARHGAP23, ARHGAP33, ARL14EP, ARL2BP, ARL3, ARL6IP1, ARMCX1, ARMCX2, ARMCX3, ARMCX6, ARPC5, ARPIN, ARSB, ARV1, ASF1A, ASPM, ASRGL1, ATAD2, ATF5, ATF7IP, ATF7IP2, ATG2B, ATG3, ATOH8, ATP10D, ATP23, ATP5MC1, ATP6V0D1, ATP6V0E2, ATRIP, AUNIP, AUP1, AURKA, AURKB, B3GALNT1, B3GLCT, BABAM1, BAG2, BAMBI, BARD1, BCAS3, BCAS4, BCL2, BCS1L, BFSP1, BIRC5, BLM, BLMH, BLOC1S3, BLVRB, BORA, BORCS7, BRCA1, BRD8, BRIP1, BRME1, BRMS1, BRMS1L, BTBD7, BTG2, BUB1, BUB1B, BUD23, BZW2, C17orf75, C18orf54, C1QTNF2, C1QTNF6, C21orf91, C2CD2L, C3, C4BPA, C4BPB, C4orf33, C5, C5AR1, C5AR2, C5orf34, C9orf72, CACNB2, CACTIN, CADPS2, CALCOCO2, CAMKK1, CARD8, CARD9, CASP10, CASP3, CASP6, CASP9, CBFB, CBLN2, CBR3, CCDC126, CCDC138, CCDC15, CCDC150, CCDC169, CCDC18, CCDC66, CCDC69, CCDC74A, CCDC74B, CCDC77, CCDC86, CCL2, CCN2, CCNA1, CCNA2, CCNB1, CCNB2, CCND1, CCND3, CCNF, CCNO, CCNQ, CCNT1, CCNYL1, CCP110, CD82, CDAN1, CDC20, CDC25B, CDC25C, CDC45, CDC5L, CDCA3, CDCA5, CDCA8, CDH11, CDH12, CDH7, CDK1, CDK6, CDKL1, CDKN2AIP, CDKN3, CDR2, CDS2, CDX2, CEMIP2, CENPA, CENPC, CENPE, CENPF, CENPH, CENPI, CENPK, CENPL, CENPM, CENPN, CENPO, CENPP, CENPS, CENPU, CENPW, CEP112, CEP295, CEP55, CEP70, CEP76, CEP78, CEP85, CEP97, CES3, CFL2, CGNL1, CHAC2, CHAF1B, CHDH, CHORDC1, CHRNA5, CHST13, CHST8, CHSY3, CIAO2A, CIBAR1, CILK1, CIP2A, CIT, CKAP2, CKAP2L, CKAP5, CKS1B, CKS2, CLCN5, CLIC6, CLIP1, CLN6, CLSPN, CMC2, CMTR1, CNDP2, CNN1, CNTN1, CNTNAP3, CNTRL, COA7, COBLL1, COL1A1, COL3A1, COMMD7, COMMD8, COPS4, COX14, CPAP, CPNE3, CPS1, CPT1A, CRB1, CREM, CRISPLD2, CROT, CRY1, CRYAB, CRYZ, CSF1, CSF2RA, CUX2, CWF19L2, CXXC4, CYBRD1, CYP24A1, CYP26B1, CYP2D6, CYP4F11, CYP4F3, CYP4V2, CYSLTR2, DAB1, DAGLA, DBF4, DBF4B, DBR1, DCAF13, DCAF4, DCAKD, DCK, DCLRE1A, DCP2, DCTPP1, DCUN1D1, DDIAS, DDX10, DDX39A, DDX5, DDX60, DEPDC1, DEPDC1B, DGAT2, DGCR6L, DGKZ, DHRS4, DHRS4L2, DHRS7B, DHRSX, DHX29, DHX58, DHX9, DIAPH3, DIO2, DIS3L, DLD, DLG2, DLGAP5, DLX1, DLX2, DLX5, DLX6, DNA2, DNAJA1, DNAJB4, DNAJC12, DNAJC19, DNAJC8, DNM1L, DNMT3B, DOK7, DOLPP1, DONSON, DSC3, DSCC1, DSN1, DSTN, DTD2, DTNBP1, DTX3L, DUSP2, E2F2, E2F8, EAPP, ECHDC1, ECT2, EDIL3, EEA1, EEF1E1, EEF2KMT, EEIG2, EFCAB11, EFCAB7, EGF, EGFLAM, EHHADH, EID2, EIF2AK2, EIF2AK4, EIF2B3, EIF5A2, ELMOD3, ELOVL4, ELOVL6, EMC4, EMP2, ENGASE, ENO3, ENOX2, ENTPD5, ENTPD7, ENY2, EPHX1, EPM2A, ERAP2, ERCC6L, ERG, ERV3-1, ESCO2, ESPL1, ETNK1, ETNPPL, ETV1, EXO1, EXOC6, EXOG, FAABTP, FABP7, FAH, FAHD2A, FAIM, FAM111A, FAM111B, FAM124A, FAM133A, FAM163A, FAM171B, FAM177A1, FAM217B, FAM222A, FAM241B, FAM76A, FAM81A, FAM91A1, FANCB, FANCD2, FANCE, FANCM, FBXO17, FBXO30, FBXO32, FBXO4, FBXO43, FBXW10, FBXW10B, FDX1, FECH, FH, FIGN, FIRRM, FJX1, FKBP5, FKBP7, FLI1, FLYWCH1, FMO2, FOXA1, FOXE1, FOXF1, FOXL2, FOXM1, FOXN2, FOXO4, FOXRED2, FPGT, FSAF1, FUT8, FZD6, G2E3, G3BP2, GABPB2, GALM, GALNT10, GALT, GAPT, GAS2L3, GAS7, GATA2, GATC, GBP1, GBP2, GDA, GEMIN5, GEMIN6, GEN1, GINS1, GINS2, GINS3, GINS4, GK, GLMN, GLP2R, GLRX2, GLUL, GLYR1, GMFB, GNAL, GNB1L, GOLIM4, GOLM2, GOT1, GPAT2, GPATCH4, GPD1L, GPD2, GPM6A, GPR176, GPR183, GPRIN3, GPX4, GRAMD1B, GREB1L, GRK3, GRK6, GRSF1, GSDMD, GSR, GSTA4, GSTM4, GTF2B, GTF2IRD1, GTF3C6, GTSE1, GYG1, GYG2, H2AX, H2AZ1, H2AZ2, HABP4, HACD1, HACD2, HASPIN, HAUS1, HAUS3, HAUS8, HEATR5A, HECW1, HELB, HERC5, HERC6, HGH1, HIBCH, HIKESHI, HINT2, HIP1, HIRIP3, HJURP, HLA-DRB1, HLA-F, HMGB1, HMGB2, HMGB3, HMGN2, HMGN3, HMGN5, HMMR, HMX3, HNRNPLL, HOXB13, HOXB5, HOXB6, HPDL, HSP90AA1, HSPA1A, HSPA1B, HSPA8, HSPB8, HSPBAP1, HSPE1, HSPH1, HUNK, HYKK, ICA1, ICA1L, ID1, ID2, ID3, ID4, IDE, IDH3A, IFI16, IFI35, IFI44, IFI44L, IFIH1, IFIT1, IFIT2, IFIT3, IFIT5, IFT57, IFT74, IL17RB, ILRUN, IMMP1L, INCENP, ING3, INO80C, INPP5J, INPP5K, INSL4, INTS15, IQCE, IQGAP2, IQGAP3, IRAK3, IRF2, ISOC1, ITPK1, ITSN1, JADE2, JADE3, JAK2, JAKMIP3, JPH2, KALRN, KATNAL2, KATNBL1, KAZALD1, KBTBD8, KCNG1, KCNH5, KCNIP3, KDM8, KGD4, KIAA0586, KICS2, KIF11, KIF14, KIF15, KIF18A, KIF18B, KIF20A, KIF20B, KIF22, KIF23, KIF2C, KIF4A, KIF5C, KIFC1, KLHL1, KLHL13, KLHL5, KNL1, KNSTRN, KPNA2, KPNA6, KREMEN1, KSR1, KYNU, LACTB2, LAMTOR2, LANCL1, LANCL2, LAP3, LARP4, LARP7, LDB3, LGALS9, LGSN, LIFR, LIG3, LIMK2, LIN52, LLPH, LMNB1, LMO4, LNP1, LNX2, LONRF3, LPCAT3, LRR1, LRRC8B, LRRFIP2, LRRK1, LRRK2, LRRN2, LSM2, LSM5, LSM6, LTB4R, LTB4R2, LTV1, LXN, LYRM1, LYRM2, M1AP, MACROD1, MAD2L1, MAMLD1, MANSC1, MAOB, MAP1A, MAP2K6, MAPK4, MAPKBP1, MARCOL, MARK1, MASTL, MAT2B, MATN3, MBNL1, MBNL3, MCM10, MCM9, MCTP1, ME2, MECOM, MED21, MED29, MEGF9, MELK, MEOX1, MEPCE, METTL25, METTL3, METTL4, MFAP5, MFF, MFSD1, MFSD12, MGME1, MIPOL1, MIS12, MIS18BP1, MKI67, MKNK1, MLH1, MLKL, MMP15, MOCOS, MON1A, MPC1, MPHOSPH9, MPND, MPP1, MPPED2, MPV17L2, MPZL3, MRAS, MRC1, MRE11, MRO, MRPL15, MRPL24, MRPL35, MRPL4, MRPL49, MRPL51, MRPL58, MRPL9, MRS2, MSRA, MSRB3, MSTO1, MSX1, MSX2, MT-ATP6, MT-ATP8, MT-CO1, MT-CO2, MT-CO3, MT-CYB, MT-ND1, MT-ND2, MT-ND3, MT-ND4, MT-ND4L, MTCL2, MTERF2, MTERF3, MTFMT, MTFR2, MTHFD1, MTMR10, MTMR12, MTUS1, MVB12B, MX1, MXD3, MYBL2, MYLK, MYLK3, MYOCD, MYORG, MYPN, MYPOP, N4BP2, NAA16, NAA30, NAA50, NABP2, NADK2, NAPEPLD, NAT1, NBN, NCAPD2, NCAPG, NCAPH, NCKAP1, NCOA4, NCOA5, NDC80, NDST3, NDUFA6, NDUFAF1, NDUFAF4, NDUFB6, NDUFS5, NECAB1, NEDD1, NEIL3, NEK10, NEK2, NEU3, NEXN, NFATC2, NFATC3, NFKB1, NFKBIA, NFKBIB, NFYB, NFYC, NHSL2, NINJ2, NIPAL2, NLRC5, NME2, NMI, NMU, NNMT, NNT, NOC4L, NOD1, NOL6, NOP2, NOP9, NOPCHAP1, NOSTRIN, NPAS4, NPTX1, NQO1, NQO2, NR2F2, NR4A1, NR4A2, NR4A3, NRGN, NRP2, NSMCE4A, NTNG1, NUAK2, NUB1, NUCKS1, NUDT16, NUDT4, NUF2, NUFIP1, NUP35, NUP93, NUSAP1, NWD1, NXPE3, NXT2, OAF, OAS3, OASL, OAT, OGDH, OGG1, OIP5, OLFM1, ORC6, OSBPL11, OSBPL5, OSGEP, OSGIN1, OSR2, OTOG, P2RX1, PABIR1, PABIR2, PAK3, PALMD, PALS1, PARM1, PARN, PARP12, PARP14, PARP9, PARPBP, PAX6, PBK, PBX3, PCDH11X, PCDH17, PCDHA12, PCDHAC2, PCDHGC3, PCF11, PCLAF, PCNA, PDCL3, PDE7B, PDHB, PDIA4, PDIA5, PDIK1L, PDK2, PDK4, PDLIM3, PDS5A, PDX1, PER3, PEX1, PGBD2, PHACTR2, PHACTR4, PHETA1, PHF19, PHIP, PHKB, PHLDB2, PHLPP2, PHTF2, PI15, PI4K2B, PIF1, PIGN, PIGW, PIGX, PIMREG, PIP5K1B, PIP5K1C, PIR, PITHD1, PITX2, PKD2, PKDCC, PLA2G4A, PLCL1, PLEKHA3, PLEKHA6, PLEKHA7, PLEKHB2, PLK1, PLK4, PLPP3, PLSCR1, PLSCR4, PMP22, PNP, POC1A, POC5, PODNL1, POLA2, POLE2, POLE3, POLQ, POLR2I, POMZP3, POP1, POR, POU3F2, PPIL1, PPIP5K2, PPM1K, PPM1L, PPP1CA, PPP2R5D, PPP6R3, PQBP1, PRC1, PRDX6, PRIMPOL, PRKACA, PRKCB, PRKCZ, PRMT3, PRMT7, PRNP, PRORP, PROSER1, PRPS2, PRPSAP1, PRR11, PRRT1, PRRX1, PRTFDC1, PSMA3, PSMB8, PSMC2, PSMD5, PSME2, PSME3, PSRC1, PTCHD4, PTP4A2, PTTG1, PUS10, PXMP4, PYCR3, PYURF, PZP, QDPR, QRICH2, QRSL1, QTRT2, R3HDM1, RAB11FIP2, RAB2A, RAB35, RAB3C, RAB3IL1, RAB42, RAB8A, RABEPK, RACGAP1, RAD1, RAD51AP1, RAD51C, RAD9A, RANGAP1, RARG, RARRES1, RBL1, RBM14, RBM45, RBM47, RBMXL1, RCAN3, RCBTB1, RCN2, RDX, RELA, REPS1, RESF1, REXO5, RFC3, RFK, RFXAP, RGCC, RGL1, RGS12, RGS3, RHNO1, RHOBTB3, RHOV, RIBC2, RIGI, RILPL2, RIMS1, RINT1, RIOK2, RIPK1, RIPK2, RNFT1, RNFT2, ROBO2, ROM1, RPAP2, RPL26L1, RPL39L, RPP40, RPS2, RPS6KA5, RPUSD2, RRM1, RRM2B, RRP9, RRS1, RSRC1, RSU1, RTKN2, RUMY1, RUMY2, RUMY3, RUMY4, RXYLT1, RYR3, S1PR5, SAC3D1, SACK1D, SACM1L, SAE1, SAMD11, SAMD9L, SAMHD1, SAMM50, SAP30L, SAPCD2, SAXO6, SCAMP3, SCARA3, SCFD2, SCN1A, SDAD1, SDC1, SDF2L1, SDSL, SELENBP1, SEMA6D, SERBP1, SERINC5, SERTM1, SESTD1, SETDB2, SETMAR, SFPQ, SFXN2, SFXN5, SGK1, SGK3, SGO1, SGO2, SHCBP1, SHROOM1, SI, SIPA1L1, SIPA1L3, SIRT1, SKA1, SKA3, SLC10A7, SLC11A2, SLC12A3, SLC16A14, SLC16A7, SLC22A3, SLC25A25, SLC25A33, SLC25A35, SLC26A11, SLC26A2, SLC30A1, SLC35B4, SLC35D1, SLC36A1, SLC37A1, SLC37A2, SLC41A2, SLC43A2, SLC44A2, SLC48A1, SLC5A6, SLC7A11, SLC8A3, SLC9A2, SLC9A9, SLC9B2, SLF1, SLF2, SLFN12, SLFN5, SMAD1, SMAD6, SMARCA2, SMARCD1, SMARCE1, SMC4, SMCO4, SMIM7, SMPD3, SMPDL3A, SMTN, SNAP29, SNPH, SNRNP48, SNX29, SNX8, SOAT1, SOD1, SORBS2, SP110, SP6, SPAG1, SPAG5, SPARCL1, SPC24, SPC25, SPHK1, SPHK2, SPIN4, SPINK13, SPINK5, SPR, SPRTN, SQOR, SQSTM1, SRF, SRRM4, SRSF3, SSTR2, SSX2IP, ST6GALNAC2, STARD8, STAT2, STAU1, STEAP4, STIL, STK17B, STK3, STK33, STK38L, STMN1, STOML1, STON1, STOX2, STRADB, STRIP2, STX11, STX3, STX5, STXBP4, STXBP5L, SUCLG2, SUN2, SUOX, SUV39H1, SV2B, SV2C, SVIP, SYCP2, SYNE1, SYNGR2, SYNJ1, SYNJ2BP, SYNPO2, SYT11, TACC2, TACC3, TAF6L, TAFA2, TAGLN, TANGO2, TAOK3, TAP1, TAP2, TBCB, TBCCD1, TBX3, TBXA2R, TCEAL1, TCEANC, TCN1, TDRKH, TEAD2, TEAD4, TEDC1, TEDC2, TENT5A, TENT5B, TESC, TEX2, TEX30, TFDP2, TGFB1I1, TGFB2, TGM1, THEM4, THRA, THUMPD1, TIMCC, TIMELESS, TIMM10, TIPE1, TJP2, TJP3, TKFC, TLE4, TLE5, TLR3, TLX3, TM4SF1, TMBIM6, TMCC2, TMCO1, TMEM192, TMEM218, TMEM243, TMEM37, TMEM38B, TMEM50B, TMEM62, TMEM70, TMEM97, TMOD1, TMPO, TMT1A, TNFAIP1, TNFRSF11B, TNRC6C, TOE1, TOGARAM2, TOMM40L, TONSL, TOP2A, TOR1A, TOR3A, TPM1, TPMT, TPX2, TRAIP, TRAM1L1, TRAPPC13, TRIM14, TRIM22, TRIM26, TRIM3, TRIM59, TRIM68, TROAP, TRPM6, TSPAN33, TSPAN4, TSPYL1, TTC27, TTC38, TTC7B, TTF2, TTK, TTLL11, TTLL6, TUB, TUBA1B, TUBA1C, TWSG1, TXNDC12, TXNDC15, TYK2, TYW1B, TYW3, UBA7, UBALD2, UBB, UBE2A, UBE2C, UBE2D1, UBE2S, UBE2T, UBLCP1, UCK2, UHRF1, UNC5D, UNG, UQCC5, UROD, USH1C, USP13, USP2, USP43, USP47, USP51, UTP15, UTP20, VANGL1, VCP, VEPH1, VGLL3, VIT, VPS26A, VPS35L, VPS37A, VRK1, WDR5B, WDR62, WDR70, WDR91, WHAMM, WNT3, WNT4, WNT7B, WRN, WSB2, WTIP, WWOX, XRCC2, XTBD1, XYLB, YY2, ZBED1, ZBTB24, ZBTB41, ZBTB8A, ZC3HAV1, ZCWPW1, ZDHHC11, ZDHHC11B, ZDHHC14, ZFAND4, ZFP30, ZFYVE16, ZGRF1, ZMYM1, ZNF100, ZNF142, ZNF174, ZNF180, ZNF184, ZNF189, ZNF24, ZNF268, ZNF273, ZNF275, ZNF28, ZNF30, ZNF318, ZNF319, ZNF326, ZNF346, ZNF354A, ZNF41, ZNF423, ZNF440, ZNF441, ZNF45, ZNF468, ZNF469, ZNF556, ZNF620, ZNF641, ZNF670, ZNF680, ZNF684, ZNF689, ZNF713, ZNF714, ZNF771, ZNF782, ZNF81, ZNF814, ZNF836, ZNF888, ZNF92, ZSCAN31, ZSWIM3, ZWILCH, ZWINT, ZYG11B
Column: 44319_2025_651_MOESM3_ESM.xlsx-Hpx_siRelA_Down-external_gene_name

Genes (1458): A4GALT, ABCA2, ABCC1, ABCG1, ABL1, ABLIM3, ABR, ABTB1, ACADVL, ACAP1, ACBD5, ACOT4, ACVR1B, ADAMTSL4, ADARB1, ADCY5, ADCY6, ADD3, ADGRF4, ADGRL1, ADGRV1, ADM, ADM2, ADORA2B, ADPRHL1, ADSS1, AFAP1L1, AGAP1, AGPAT2, AGPAT5, AGRN, AGTR1, AHNAK2, AHR, AIF1L, AJM1, AK2, AK4, AKAP12, AKNAD1, ALAS1, ALDOA, ALDOC, ALKAL2, ALKBH5, ALOX12B, ALPI, ALPK3, ALS2CL, AMIGO2, AMN, ANG, ANGPTL4, ANGPTL6, ANKRD37, ANKRD9, ANKZF1, ANO6, ANO7, ANO9, ANXA9, APAF1, APBB3, APLN, APOLD1, AQP1, ARC, AREG, ARFGEF3, ARG2, ARHGAP22, ARHGAP26, ARHGAP4, ARHGAP45, ARHGAP5, ARHGEF16, ARHGEF18, ARHGEF37, ARHGEF4, ARHGEF7, ARID3A, ARID3B, ARID5A, ARID5B, ARK2C, ARL10, ARL4C, ARL6, ARLN, ARRDC3, ARSJ, ARTN, ASB2, ASL, ASNS, ASPHD2, ATF3, ATF4, ATG9A, ATG9B, ATP1B1, ATP2C1, ATP2C2, ATP6V0A1, ATP6V0A4, ATP6V1D, ATP7A, ATP8B3, ATRN, ATXN1, AUTS2, AVPR2, AZI2, B3GNT4, B3GNT5, B4GALNT3, B4GALNT4, BACH1, BAIAP2L1, BAIAP3, BANK1, BARX1, BBC3, BBX, BCAN, BCAR3, BCKDK, BCL2L2, BCL2L2-PABPN1, BCL3, BCORL1, BDNF, BHLHE40, BHLHE41, BICDL1, BIK, BIRC3, BMAL1, BMERB1, BMP2, BMP6, BMPER, BNIP3, BNIP3L, BOC, BOK, BOLA1, BPNT2, BRK1, BSPRY, BTAF1, BTC, BTG1, C11orf86, C11orf96, C14orf132, C18orf32, C1GALT1, C1QL1, C1R, C1RL, C1orf116, C2CD4A, C2orf15, C2orf72, C3orf70, C3orf80, C5orf15, C6orf141, C8orf58, CA12, CA5B, CA9, CABIN1, CABP7, CACHD1, CACNA1B, CACNA1G, CACNA1H, CACNA1I, CACNB3, CACNB4, CADM4, CALB1, CALCB, CALCOCO1, CALHM6, CAMK1D, CAMK4, CAMKV, CAMSAP3, CAPN12, CAPN15, CARHSP1, CARS1, CASKIN1, CAV1, CBARP, CCDC107, CCDC110, CCDC184, CCDC24, CCDC71L, CCL28, CCL7, CCN4, CCNA1, CCNE1, CCNG2, CCNJL, CCNP, CCSAP, CD46, CD53, CDA, CDC34, CDC42BPG, CDCP1, CDH1, CDK18, CDKL5, CDKN1A, CDKN1C, CDKN2D, CDS1, CEBPB, CEBPG, CELF2, CEP170, CEP250, CERKL, CERS1, CES4A, CFAP20DC, CFAP251, CFAP410, CFAP44, CFAP45, CFAP96, CFD, CFDP1, CGA, CHAC1, CHD5, CHL1, CHRM4, CHRNA4, CHRNB1, CIART, CITED2, CKB, CLDN1, CLDN3, CLDN4, CLDN7, CLDND1, CLEC2B, CLIP3, CLK1, CLK3, CLMB, CLMN, CLSTN1, CLSTN3, CLTCL1, CMIP, CNIH2, CNNM4, CNOT8, CNTNAP1, COL16A1, COL1A2, COL27A1, COL7A1, COX6B2, COXFA4L2, COXFA4L3, CP, CPA4, CPM, CPOX, CRABP2, CRB3, CREG2, CRLF3, CRYBG1, CRYBG2, CRYBG3, CSGALNACT1, CSNK1E, CSNK1G2, CSPG5, CSRNP1, CTDP1, CTDSP1, CTDSPL2, CTSV, CXADR, CXCL1, CXCL16, CXCL3, CXCL8, CXCR4, CYGB, CYP1A1, CYTH1, DACT3, DAND5, DAPK1, DBNDD1, DCBLD2, DCHS1, DCLK1, DCN, DDHD2, DDIT3, DDIT4, DDIT4L, DDN, DDR2, DDT, DDTL, DDX41, DEGS2, DENND1C, DENND2D, DHRS13, DHX32, DHX40, DIPK2A, DISC1, DKK1, DLGAP4, DLX4, DMBT1, DMD, DMTN, DNAH11, DNAJB2, DNAJC25, DNAJC5, DNAL4, DNER, DNPEP, DOCK2, DOCK6, DOCK7, DOK3, DOK5, DOT1L, DPCD, DPP4, DPYSL2, DPYSL3, DRC2, DSP, DUOX2, DUOXA2, DUSP1, DUSP10, DUSP4, DUSP5, DUSP6, DUSP9, DYNC1H1, DYNC2I1, EBI3, EDEM1, EDN1, EDN2, EEF1A2, EEF1AKMT3, EFEMP2, EFHD2, EFNA1, EFNA3, EFNB2, EGFR, EGLN1, EGLN3, EGR1, EHD2, EIF4EBP1, ELANE, ELL2, ELOVL2, ENDOG, ENO1, ENO2, ENOX1, ENTPD2, EOLA1, EPCAM, EPHA2, EPHA3, EPHA4, EPHB3, EPN2, EPOP, EPOR, EPPK1, EPS8L1, EPS8L2, ERBB3, ERBB4, EREG, ERMP1, ERO1A, ERRFI1, ESAM, ESPN, ESRP2, ETS1, ETV4, ETV5, EVA1A, EVA1B, EVC2, EXOC3L1, EXT1, F11R, F12, F2R, F2RL1, F3, FA2H, FAAH2, FADS2, FAM110C, FAM117B, FAM131C, FAM13A, FAM162A, FAM168A, FAM174A, FAM177B, FAM222B, FAM234B, FAM43A, FANK1, FAT1, FBL, FBLN2, FBN1, FBXL16, FBXO2, FBXO41, FBXO42, FBXW9, FEM1C, FGD5, FGF11, FGFBP1, FGFBP3, FGFR1, FGFRL1, FIBCD1, FIBIN, FKBP8, FLNB, FLRT3, FMN1, FN1, FNBP1, FNBP1L, FNDC3B, FNDC4, FNIP2, FOLR1, FOSL1, FOSL2, FOXD1, FOXH1, FOXN3, FOXO3, FRYL, FSCN2, FSD1, FSIP2, FST, FSTL4, FTH1, FZD1, FZD4, FZD8, FZD9, GAD1, GADD45B, GAL3ST1, GALE, GALNT16, GALNT18, GALNT3, GAPDH, GARS1, GAS2L2, GATA6, GBE1, GCH1, GCNT4, GCOM1, GDA, GDF15, GDI1, GEMIN7, GFI1, GFPT1, GFY, GGA2, GID8, GJB2, GJB3, GJC2, GLIS3, GLRB, GLRX, GLTP, GNA15, GNG4, GOLGA8A, GPI, GPNMB, GPR137B, GPR146, GPR155, GPR160, GPR173, GPR37L1, GPRC5A, GPRC5C, GPRIN1, GPRIN2, GPT2, GPX3, GRAMD4, GRB10, GRIK2, GRM4, GRPEL1, GRSF1, GTF2IRD2B, GTPBP2, GUK1, GYS1, GZMM, H4C16, HAS2, HAUS6, HBA1, HCN2, HCN3, HDAC3, HDHD5, HECW2, HELZ, HERC3, HERPUD1, HES1, HES4, HES7, HEY1, HIC1, HILPDA, HIVEP2, HK1, HK2, HLA-B, HLA-DQB1, HMGCL, HMGCLL1, HMOX1, HOMER1, HOMER2, HOOK2, HOXA4, HOXB9, HOXC10, HOXD11, HPCA, HPCAL1, HRH1, HS3ST3B1, HSD11B1L, HSF4, HSH2D, HYAL3, IARS2, ICAM1, IDH2, IDS, IER3, IFFO2, IFT70A, IGFBP1, IGFBP3, IGFBP5, IGFL1, IGSF3, IKBIP, IL11, IL12B, IL18R1, IL1A, IL1RAP, IL20RB, IL2RG, IL6, IL7R, IMP3, INAFM2, INCA1, ING2, ING4, INHA, INHBE, INKA1, INPP4B, INSIG1, INSIG2, INSYN2B, INTS13, IPMK, IQANK1, IRAK2, IRF7, IRS2, ISG20, ISM2, ITGA2, ITGA2B, ITGA4, ITGA5, ITGB2, ITGB4, ITPR3, IZUMO4, JAG1, JAG2, JARID2, JMJD6, JRKL, JUN, JUNB, JUND, KBTBD11, KCNIP2, KCNJ11, KCNJ2, KCNJ6, KCNK1, KCNMB4, KCNN1, KCNQ1, KCNT1, KCTD11, KCTD16, KDM2A, KDM2B, KDM3A, KDM4B, KDM4C, KDM5B, KDM6B, KDM7A, KDSR, KIAA0753, KIAA1191, KIAA1614, KIAA1958, KIAA2013, KIF13B, KIFC2, KISS1R, KLC3, KLF10, KLF2, KLF5, KLHL35, KMT2E, KRABD3, KREMEN2, KRT16, L3MBTL3, LACC1, LAMA5, LAMB3, LANCL3, LCN12, LDHA, LDLR, LEPR, LGALS1, LGALS8, LGR5, LHX6, LIF, LINGO2, LIPG, LIPH, LMBRD2, LMLN, LMNTD2, LMO7, LNPK, LOC112694756, LONP1, LOX, LOXL2, LPAR1, LPAR5, LPCAT1, LPCAT4, LPIN3, LRAT, LRATD1, LRATD2, LRMDA, LRP1, LRP12, LRRC32, LRRC42, LRRC69, LRRC71, LRRC75A, LRRFIP1, LSR, LTN1, LUZP2, LYPD1, LYPD3, LZTS2, LZTS3, MAFB, MAFF, MAFK, MAL2, MALL, MAN1A1, MAP1LC3B, MAP2K1, MAP3K1, MAP3K15, MAP3K9, MAP6D1, MAP7D2, MAPK13, MAPK7, MAPT, MARCHF9, MARCKSL1, MARVELD3, MASP1, MAST1, MAST4, MATCAP1, MATK, MB, MBP, MCF2L2, MCRIP2, MEAK7, MEF2A, MEGF6, MEI1, MEIS2, MET, METRNL, METTL26, MEX3A, MEX3D, MFSD2A, MGAT5, MICALL2, MIDN, MIEF2, MIF, MIMS1, MINDY1, MISP3, MIX23, MKNK2, MLLT3, MME, MMP17, MMP24OS, MMRN2, MN1, MNMIP1, MNT, MNX1, MOAP1, MOB3A, MOXD1, MPI, MPP2, MPZL2, MPZL3, MREG, MRFAP1L2, MRGBP, MRPL17, MSANTD3, MST1R, MT1F, MT1X, MTFP1, MTHFD2, MTMR11, MUC1, MXI1, MYADM, MYB, MYBPC3, MYC, MYCL, MYCT1, MYEOV, MYLIP, MYRF, MYZAP, N4BP3, NAA80, NAALADL2, NAB2, NADSYN1, NAGS, NAMPT, NATD1, NAV1, NBEA, NCKIPSD, NCOR2, NDNF, NDRG1, NEBL, NEDD4L, NEIL1, NEK6, NELL2, NEU4, NEURL1B, NFATC1, NFE2L1, NFIL3, NFKB2, NFKBIZ, NGEF, NGLY1, NHS, NIBAN1, NIBAN2, NID2, NIM1K, NIPA1, NKX2-1, NLGN2, NMB, NME4, NOD2, NOG, NOL3, NOP53, NOS3, NOTCH1, NOTCH3, NOTUM, NPAS1, NPAS2, NPIPA5, NPTN, NR1D1, NREP, NRIP3, NT5E, NTAN1, NTRK2, NUDT14, NUDT18, NUDT22, NUP58, NXPH3, NXPH4, NYAP1, OAZ2, OCEL1, OFD1, ORAI3, OSMR, OTOGL, OTUD1, OTUD7A, OXSM, OXSR1, P2RY11, P4HA1, P4HA2, P4HB, PADI1, PADI3, PAG1, PAICS, PAM, PAPPA2, PAPSS2, PAQR5, PAQR7, PAQR8, PARD6A, PARM1, PARP8, PATJ, PBXIP1, PCDH1, PCDH7, PCED1B, PCK1, PCK2, PCNX2, PCP2, PDCD6, PDE1C, PDE4C, PDGFB, PDGFC, PDGFD, PDK1, PDK3, PDLIM2, PDLIM4, PDXP, PDZD2, PDZD4, PDZD7, PEG10, PELI1, PER1, PERM1, PERP, PEX11A, PFKFB3, PFKFB4, PFKL, PFKP, PGAM1, PGAP6, PGF, PGK1, PGM1, PGPEP1, PHF21A, PHLDA1, PHLDA2, PHLPP1, PIAS2, PID1, PIK3C3, PIK3CD, PIK3IP1, PIM2, PIP5KL1, PIWIL3, PKD1, PKM, PKP1, PKP2, PKP3, PLA2G4D, PLAAT1, PLAGL1, PLAT, PLAUR, PLEK2, PLEKHA5, PLEKHB1, PLEKHG1, PLEKHG4B, PLEKHH1, PLEKHJ1, PLIN2, PLK2, PLOD1, PLOD2, PLXNA3, PLXNB3, PLXND1, PMAIP1, PMEPA1, PNCK, PNMA2, POFUT4, POLR2H, POM121, POM121C, PORCN, POU5F1, PPAN, PPDPFL, PPFIA3, PPFIA4, PPIL3, PPL, PPM1E, PPME1, PPP1R13L, PPP1R14C, PPP1R16A, PPP1R3B, PPP1R3E, PPP1R3G, PPP2R2C, PPP2R5B, PRAG1, PRDM1, PRDX2, PRELID2, PREP, PRICKLE2, PRKAG2, PRKCA, PRKCD, PRKCE, PRKG1, PRKG2, PROSER2, PRR15, PRR36, PRR7, PRRG1, PRSS53, PRSS56, PRSS8, PRTG, PRTN3, PSD3, PSD4, PTGFR, PTGS1, PTGS2, PTK2, PTK6, PTP4A3, PTPN13, PTPN14, PTPRB, PTPRD, PTPRE, PTPRF, PTPRH, PTPRM, PTPRN, PTPRR, PTPRU, PTTG1IP, PTX3, PYCARD, PYGL, QSOX1, RAB11FIP5, RAB17, RAB20, RAB26, RAB3A, RAB3B, RAB3IP, RAB40C, RAB6B, RAB8B, RALGAPA2, RALGDS, RAP1GAP, RAP2B, RARA, RARRES2, RASAL1, RASD2, RASSF2, RASSF7, RB1, RBBP8NL, RBPJ, RCAN3, RCOR1, RCOR2, REEP2, RELT, RETREG2, RGL2, RGS11, RHBDL1, RHEBL1, RHOB, RHOF, RHOU, RHPN2, RIMKLA, RIOK3, RIPK4, RIPOR2, RLF, RNF11, RNF122, RNF125, RNF126, RNF149, RNF187, RNF2, RNF208, RNF212, RNF215, RNF223, RNF227, RNF24, RNF44, RNLS, RNMT, ROBO1, RORA, RRAGA, RRAGD, RREB1, RSBN1, RSKR, RSL24D1, RSPH3, RTBDN, RTKN, RTL8C, RTN4, RTN4R, RUNDC1, RUNX1, RUNX2, RUNX3, RYBP, RYR1, RYR2, S100A10, S100A14, S1PR2, S1PR4, SACK1A, SACK1B, SACK1F, SACK1G, SAMD10, SAMD12, SAMTOR, SAV1, SBF2, SBNO2, SCAMP5, SCAPER, SCARB1, SCD, SCD5, SCEL, SCG2, SDC4, SDHAF1, SDK1, SDR16C5, SEC14L2, SEC14L4, SEC14L5, SEC31B, SEC61G, SEMA3A, SEMA3F, SEMA4B, SEMA4D, SEMA4G, SEMA5B, SEMA6A, SEMA7A, SEPTIN3, SERGEF, SERPINB5, SERPINB7, SERPINE1, SERPINF2, SERPING1, SERTAD2, SERTM2, SESN2, SETD5, SFMBT2, SFT2D1, SFXN3, SGSM2, SH2B2, SH2D3A, SH3BGRL3, SH3BP2, SH3GL2, SH3KBP1, SHANK3, SHB, SHC4, SHROOM2, SIAH2, SINHCAF, SLC15A4, SLC16A1, SLC16A3, SLC16A9, SLC17A5, SLC1A1, SLC1A2, SLC22A23, SLC25A36, SLC25A37, SLC25A4, SLC26A6, SLC27A1, SLC29A4, SLC2A1, SLC2A3, SLC2A5, SLC35E1, SLC41A1, SLC45A1, SLC45A3, SLC67A1, SLC6A3, SLC6A6, SLC6A8, SLC75A1, SLC7A2, SLC7A7, SLC9A5, SLCO1A2, SLCO1B1, SLCO1B3, SLCO4A1, SLITRK6, SMAD9, SMAP2, SMARCD3, SMIM24, SMOX, SMS, SMYD2, SNAPC3, SNCAIP, SNCG, SNTA1, SNTB1, SNTG1, SNX10, SNX25, SNX33, SOWAHC, SOWAHD, SOX12, SP8, SP9, SPAG4, SPATA12, SPDYE12, SPINK5, SPINT1, SPINT2, SPOCD1, SPOCK3, SPRY1, SPRY2, SPTB, SRPX, SSBP3, SSBP4, SSH1, ST14, ST3GAL1, STC1, STC2, STMN2, STYK1, SULF1, SULT4A1, SUSD4, SVIL, SYDE1, SYNGR1, SYNGR3, SYT17, SYT7, SYTL2, TANC2, TBC1D20, TBC1D22A, TBC1D3L, TBC1D8B, TBC1D9B, TBKBP1, TC2N, TCAF2, TCEA3, TCF7L1, TCP11L2, TCTA, TENM2, TENT4A, TENT5C, TERT, TES, TET2, TFB1M, TFR2, TFRC, TGIF2, THAP8, THSD4, THSD7A, TICAM1, TIFA, TINCR, TIPARP, TLCD3A, TLE1, TLE6, TLL1, TLNRD1, TLR2, TMEM102, TMEM107, TMEM134, TMEM145, TMEM154, TMEM158, TMEM18, TMEM184A, TMEM184B, TMEM248, TMEM255B, TMEM45A, TMEM45B, TMEM47, TMEM74B, TMEM79, TMEM92, TMPRSS3, TMSB10, TMTC2, TNC, TNFRSF10B, TNFRSF10D, TNFRSF11A, TNFRSF21, TNFSF11, TNFSF15, TNFSF9, TNIK, TNIP1, TNK1, TNNT1, TNS4, TOX, TP63, TPBG, TPBGL, TPI1, TRADD, TRAF3, TRIB1, TRIB2, TRIB3, TRIM46, TRIM62, TRIT1, TRPA1, TRPT1, TRPV4, TSLP, TSPAN1, TSPEAR, TSR1, TSSK6, TTC39A, TTC9, TTYH3, TUBA4A, TUBB2B, TUBB4A, TUBE1, TWIST2, TXNDC17, TXNIP, UAP1, UAP1L1, UBASH3B, UBE2O, UBE2QL1, UCN2, UGCG, UGP2, ULBP1, ULBP2, ULK1, UNC119, UNC5B, UPK1A, UPRT, VASH1, VCAN, VEGFA, VEGFC, VGF, VIP, VKORC1, VLDLR, VPS37D, VWA1, VWA7, WDR26, WDR45B, WDR54, WDR86, WDR90, WFDC3, WFIKKN1, WIPF2, WNT1, WRNIP1, WSB1, XDH, XPNPEP1, XYLT2, YEATS2, YPEL5, ZBTB1, ZBTB25, ZBTB26, ZBTB4, ZC3HAV1L, ZCCHC3, ZDHHC9, ZER1, ZFP62, ZFP69B, ZFP82, ZFYVE28, ZMIZ1, ZMIZ2, ZNF160, ZNF292, ZNF331, ZNF337, ZNF385A, ZNF395, ZNF467, ZNF501, ZNF503, ZNF581, ZNF84, ZNF860, ZNRF1, ZSWIM4, ZSWIM5
Column: 44319_2025_651_MOESM3_ESM.xlsx-Hpx_siRelB_Up-ensembl_gene_id

Paper: PMC12852801 (part 4 of 11)
